Paper: PMC12662750
Source: Rummagene, which extracts columns of genes from supplementary tables. Genes are given as human symbols even where the study used another organism, and not in the table's order.

Column: v1.xml-Table_2-Gene
Genes (5): ACAN, MMP2, COL2A1, COL1A1, MMP13
